Paper: PMC12225903
Gene lists read by software from the paper's tables and supplementary files (Rummagene). Names were converted to human gene symbols, whatever the organism studied; row order is not kept.

Column: main.nxml-Table_2-SOX2; mmc1.docx-1-SOX2
Genes (12): TBR1, PECAM1, AIF1, GFAP, DLG4, MAP2, BCL11B, DCX, CREB1, SATB2, SOX2, PAX6

Column: main.nxml-Table_3-Gene; mmc1.docx-2-Gene
Genes (8): TBR1, GAPDH, SOX2, SATB2, DLG4, MAP2, DCX, BCL11B
